Paper: PMC4480275
Source: Rummagene, which extracts columns of genes from supplementary tables. Genes are given as human symbols even where the study used another organism, and not in the table's order.

Column: elife06990s002.docx-0-genes
Caption: presently utilized experimental conditions (Figure 2C and data not shown). Primers are detailed in **Supplementary file 2**  List of primers used in the study.DOI: http://dx.doi.org/10.7554/eLife.06990.029
Genes (19): CXCL10, CD55, MAVS, CCL5, ARX, EIF2AK2, GAPDH, OAS1, MX1, GBF1, PDX1, USP18, IFIH1, C3, STAT1, GCG, CCL2, IRF7, ATF3
